Paper: PMC10076288
Source: Rummagene, which extracts columns of genes from supplementary tables. Genes are given as human symbols even where the study used another organism, and not in the table's order.

Column: 41598_2023_32669_MOESM3_ESM.xlsx-Feuil1-Supplementary_Table_3_Mendelian_randomization_for_blood_expressed_genes_eQTLGen_and_CHA_enhancer_3D_mapped_gene-disease_pairs
Caption: Supplementary Table 3
Genes (18): CORO1A, GLT1D1, HLA-DQB1, ICOSLG, IFNAR2, IFNGR2, IKZF3, IRF1, ITGAL, MRPL23, MRPL51, NCAPD2, PFKL, TAPBPL, TBX6, TMPRSS3, ZFP36L1, ZNF688

Column: 41598_2023_32669_MOESM2_ESM.xlsx-Feuil1-Unnamed_6
Caption: Supplementary Table 2
Genes (35): CORO1A, DCTPP1, FBRS, GLT1D1, HLA-DQB1, HLA-DRB1, ICOSLG, IFNAR2, IFNGR2, IKZF3, IRF1, ITGAL, KCP, MRPL23, MRPL51, MYL11, NCAPD2, PFKL, SOCS1, SRCAP, TAPBPL, TBC1D10B, TBX6, TMPRSS3, TNFAIP3, TSLIG3A, ZFP36L1, ZNF48, ZNF688, ZNF747, ZNF764, ZNF768, ZNF771, ZNF785, ZPBP2
